Source: Rummagene, which extracts columns of genes from supplementary tables. Genes are given as human symbols even where the study used another organism, and not in the table's order.

Genes (40): CREB1, CTCF, E2F1, EBF1, FEV, FOXD1, FOXO3, GABPA, HINFP, HLF, HNF1B, INSM1, IRF1, JUN, MAX, MEF2A, NFATC2, NFE2L2, NFKB1, NFYA, NHLH1, NR4A2, PLAG1, PPARG, REL, RELA, REST, RREB1, SP1, SPIB, SRF, STAT1, TBP, TBXT, TEAD1, TF, USF1, YY1, ZEB1, ZNF354C
Column: DataSheet1.XLSX-Table_S9A-Table_S9A_Transcription_factor_enrichment_analysis_oPOSSUM
Caption: 30 min, 353 at 60 min, and 592 at 120 min (Figure 2A, Table **S1**)  Click here for additional data file

Paper: PMC5319997
